Paper: PMC13812088
Gene lists read by software from the paper's tables and supplementary files (Rummagene). Names were converted to human gene symbols, whatever the organism studied; row order is not kept.

Column: 41514_2026_461_MOESM6_ESM.xlsx-Cytokines_and_TFs_and_Z-score-Upstream_Regulator
Genes (101): MYCN, STAT5B, FOXO4, OSM, CD40LG, MRTFA, IFNG, EZH2, TP63, SREBF1, CREB1, STAT1, EPAS1, JUNB, HNF1A, YAP1, HNF1B, ZBTB16, TP53, BCL3, GLI1, NANOG, IL1RN, SRF, HUWE1, STAT4, SMAD7, XBP1, TFAP2C, CSF1, IFNA2, IL33, RELA, CTNNB1, IL6, NFIC, NFKBIA, PRL, HNF4A, CLCF1, PDX1, PRDM1, IL1B, C5, TCF7L2, TNF, MED1, IRF2BP2, HSF1, JUN, SATB1, WNT3A, JUND, IL2, BACH1, IRF1, SIRT1, BMI1, PPARGC1A, FOS, CSF3, SOX4, ARID1A, SQSTM1, KLF15, NUPR1, NAMPT, PTTG1, SMARCB1, SMAD3, MLXIPL, TNFSF11, NCOA1, ZBTB20, FOXO1, IL5, HOXA10, MYC, KLF5, NCOR1, FOXA2, NFE2L2, HTT, HIF1A, COPS5, NCOA2, HNF4G, HMG20A, SPP1, MAFB, IL4, EGR1, STAT3, CTCF, STAT6, EGR2, TP73, KLF6, RB1, MLX, SMARCA5
